Paper: PMC7881464
Gene lists read by software from the paper's tables and supplementary files (Rummagene). Names were converted to human gene symbols, whatever the organism studied; row order is not kept.

Column: 12876_2021_Article_1638.nxml--Up-regulated_gene_set; 12876_2021_Article_1638.nxml--Unnamed_1
Caption: regression analysis. We identified 11 genes that were significantly associated with patient prognosis (Table **2**)  11 mRNAs identified by univariate Cox analysis in HCCSHC1MAPK3NPAS2MED15MED20CYP4A11TNFRSF21PPARGMED22ME1MED10
Genes (35): SHC1 PPARG PLIN2 NCOR2 SREBF2 FADS1 MED24 NFYA MED20 MED27 CYP4A11 MED25 CYP7A1 ACSL1 MAPK3 CD36 AHRR RXRB PDPK1 TNFRSF21 TGS1 MED12 TXNRD1 NRF1 MED10 NCOA6 SIN3B TIAM2 SMARCD3 GPS2 NPAS2 MED22 MED15 MED7 ME1

Column: 12876_2021_Article_1638.nxml--mRNA
Genes (11): MED20 MED15 MED22 NPAS2 TNFRSF21 SHC1 ME1 CYP4A11 MAPK3 PPARG MED10
